Paper: PMC12121088
Gene lists read by software from the paper's tables and supplementary files (Rummagene). Names were converted to human gene symbols, whatever the organism studied; row order is not kept.

Column: 13287_2025_4348_MOESM2_ESM.xlsx-Upregulated-symbol
Genes (1351): LRATD1, EGR3, HIC1, PLEKHG1, BTBD18, JAK3, CLDN4, DBNDD1, SLC39A8, CTSF, PLTP, DNAI3, BOC, FBXO2, S100A13, DRC3, JUN, SOCS3, IRF2BPL, FIBIN, ETNK2, PPIL6, PCDHB9, CIMAP1B, CLSTN2, C3AR1, ZNF540, IL27RA, ELMO1, TGIF1, NET1, STEAP1, LRRC25, AKR1C1, IL1RN, TMEM171, PCDHB7, SPATA13, PCDHB13, RHBDD2, ST8SIA4, REEP2, KCNK15, PLA1A, IRF9, BHLHE40, RORB, PC, PPP1R3F, LMO2, ADAMTS4, WFDC3, ZNF816-ZNF321P, NOS1, HOXB3, BDKRB1, CCDC178, LINGO1, HSD17B7, NKD2, SPATA6, SRPX2, CD276, NIM1K, DDB2, PCDHB12, EDARADD, PFKFB4, CHST6, NKAIN3, PCDHGB7, TMEM65, CFAP44, AHI1, MMP3, MAML3, SFRP1, GPR37, TPRG1, C5AR2, PECAM1, GABRB2, SALL2, CDO1, FLVCR2, TRIB1, PALMD, EFNA5, SEMA6B, THAP2, ZNF385D, SLC22A23, TRIB2, ANKH, DIRAS3, ZNF214, GFPT2, GLI3, GFAP, EVI2B, PRRT2, SYT6, WDR86, SPRY2, NRIP2, PCDHGC4, ACER2, GNG4, RERG, SIK2, SOX5, EXPH5, NRIP1, SLC6A16, TMEM150C, BEGAIN, KANK4, KRR1, SERINC5, SEMA6A, GALNT12, CSF3, EDNRA, NAMPT, FCGRT, EFR3B, HPCAL1, ARG2, PLPP2, USP54, PRRG3, CLCA2, PGM2L1, IRX6, IER5L, TRPS1, GRID1, PPP3CA, SLC4A11, KCTD7, IGFBP1, ZNF821, RAB29, PPM1E, RET, ZCCHC12, SLCO4C1, MMP11, RAPGEF4, APOL4, SFRP2, SPTBN2, ATP1B2, EFNB1, PINLYP, TSHZ2, ADGRB1, YPEL1, RALGDS, BBLN, KLHL3, FBXL16, PCDHGB1, TMEM163, STAC2, IL11, SLC66A1, RARB, MDFI, IVNS1ABP, RBBP8, VANGL2, C1R, RASL10B, LAMA5, ANKRD29, ZNF804A, FHIT, HERC5, PLB1, ST3GAL5, MGP, GPNMB, PTGDS, NINJ2, UGT8, IRF7, PGBD5, VAC14, IFIT3, ZNF219, CCDC69, VSNL1, FOXP2, DRD2, SYT12, RASGEF1B, FAM124A, FAP, LRRTM2, NAGS, HSPBAP1, SINHCAF, HES1, SELENOP, DUSP23, ZNF365, SLC12A7, CXADR, HSD11B1, CYP2J2, POU3F2, NRROS, TLE2, SPRY4, PCDHGB2, HTR7, PTCHD4, PLXDC2, YPEL2, CHST11, CCDC102B, PTHLH, IL1B, MEIS2, TSPAN14, TSPAN7, TMEM154, SLC31A2, PCDHGA10, RHBDF1, OTUD7B, NOTUM, CD37, HEXD, SOD3, RAB3IL1, MDM2, CASP9, ZCCHC18, COL13A1, DNM1, PREX1, AKAP6, PCDH7, FGF13, PLEKHB1, GJB2, BCL2L11, GPR162, CPXM1, RPAIN, AKAP13, NINJ1, C7, CTSL, AGRN, PPFIBP1, CFI, DOCK4, GRHL3, FLRT2, HRH2, ARHGAP6, RNF122, DUSP4, ISYNA1, BAMBI, SMOX, SLC44A5, ATP8A1, IER3, TIMP1, CSGALNACT1, CHRM3, TNFRSF10C, SULF2, AGTR1, SLC38A11, EFHC2, SORCS2, SERPINI1, HCN1, TDRP, CSF1R, PEAK3, MTUS1, CA11, TMTC2, VWCE, N4BP2L1, TEX9, ANO7, DLX3, CYYR1, SERPINA1, PGPEP1, ANGPTL2, KCNK3, PTGDR, ZIC2, ATP2A3, SLC29A2, IGSF9, CYP27A1, FDXR, CDH23, BCL2A1, FNIP1, BEST1, RNF128, ELOVL7, RAPGEFL1, RNASEL, MEGF10, RASSF10, TBC1D16, FMNL2, TMEM132B, SYT17, OBSCN, AOC3, GFI1, FAM89B, STX1B, P4HA3, MAN1C1, PHACTR1, ABCA1, WLS, PMAIP1, SWT1, SLC29A4, HMGA1, EPHB6, CCDC68, TSPAN6, GDF15, BTG1, MTUS2, RGS14, IQUB, CAPN11, OLFML2A, ADAMTS14, IL7, GSAP, FABP3, AKNAD1, LYNX1, RASL12, OSBPL3, SLCO3A1, NBL1, FABP5, CRYM, CTHRC1, DYRK2, SMAD1, GBP4, GRIA3, MLLT11, MXRA5, CLSTN3, SYCE1L, PPL, PNMA6A, TIMP2, TIGIT, IL1R1, NEURL1, TP53INP1, SLC45A1, A2M, GNG2, SLC23A2, CACNA2D3, MERTK, ADCY8, SYN3, NR1H3, CHDH, RASL11A, DTX1, ERICH3, SLCO4A1, RASEF, TNFSF11, ASXL3, PLEKHA5, CADM4, SPINT1, NECTIN4, PTPRU, SLC5A3, COLEC12, PRRG4, SH2B2, UAP1L1, SLC43A3, OAS1, SYNGAP1, COL24A1, NFATC2, COL9A3, CCR1, IL1A, FRAT1, ARHGAP20, RALGAPA2, CHI3L2, EBF4, TLR2, PDK4, STX1A, TSPAN9, CTSH, LPAR6, STC1, JAM2, SYT1, TNFAIP6, UBE2E3, FNDC1, SGIP1, ST6GAL1, IGSF3, ARHGAP28, PCSK1, BCL11B, RNF144A, IL16, ZBTB46, STX3, SPATA18, CAMK2N1, PLIN2, CHRNA1, TCEAL7, ANKRD35, DCHS1, CLIP2, NDRG1, HGF, FAM20A, SYTL4, PTPRE, FAM20C, PAPLN, FOXO1, JADE2, PLD1, RBM47, PLAAT4, TMEM51, TMTC4, PCDHGA5, CARD19, MAPK10, RHD, IFT80, MAP4K4, LIFR, CLCN7, PIM3, SLC40A1, HIP1R, ZNF667, IL4R, CXCR4, EVI2A, PSD, PHLDA1, THSD7A, CAMK1D, SLC25A45, PITPNC1, RTKN, TC2N, PCDHB10, GPRIN3, MATCAP1, SLC22A17, EFNA1, TENT5C, TRANK1, ALDH1A2, IRAK2, HOXA5, CD109, GEM, KCNJ6, CX3CL1, TNFRSF10D, FAIM2, ISLR, NNAT, HMOX1, LRRK2, GBP2, SLC16A6, PLEKHH2, MMP15, CLIC3, ADAMTS17, ERRFI1, DUSP5, BMP2, ZSCAN16, ADCY1, PTGES, BACH2, ICAM1, NUMB, TMEM158, RFTN2, PDGFD, PDE7B, SLC7A7, C20orf96, ATP2B1, CCNA1, HBP1, APOL1, VASH2, CCDC40, MLLT3, GPC6, PIDD1, PPM1D, KIF26B, KLHL24, SLC2A5, MCC, SLC2A12, CYRIA, GABRR1, ABCA3, DYRK3, FER1L6, RFX3, WHRN, OLFML2B, UCN2, CRACD, GLIS3, INPP5D, DENND2A, PCDHGC3, ZFTA, RGL2, KLHL4, SIPA1, POU3F1, MICALL2, WWTR1, PTPRZ1, PLCG2, RIPOR3, GPRC5C, C11orf96, DNAH7, MTSS1, LEF1, CYFIP2, TLE1, SEC14L2, PLAUR, ITPR1, ANTXR2, KCNMB4, TLR1, SPRED2, NPL, JUP, TMEM132A, NKD1, NID1, PROX1, FAM13C, TRPV4, PLXNC1, TNIK, PTN, LMBR1, GK, MAFB, PLK3, WIPF1, NRSN1, B3GALT1, ASGR2, NINL, IFI16, CTSK, GPATCH11, GABARAPL1, HOXB4, CDH24, PTPN13, CORO2B, ABHD2, DTNA, CYP7B1, JAG2, ZNF385A, ELMOD1, POU2F2, SPON1, ACVR2B, PTPN22, PRXL2A, TMEM108, SEMA3A, HSPA4L, SLC25A29, IGSF6, ACAD11, EFNA4, AQP9, SNAP25, ZMIZ1, RASSF5, TREM1, SLC37A2, GAL3ST4, MXD1, CST7, CELSR1, CNIH3, SYT7, SYTL5, ABCA6, SLC39A11, PDK3, PHC2, SESN1, DDIT4L, MAF, CLEC2D, BIN3, RHOJ, SRPX, TMEM140, SLC37A1, GPM6B, GPR137B, ADGRL1, MATN2, SLC5A9, ZFP14, HSD11B1L, PHKG1, TM7SF2, CMTM3, IL19, FGF9, VSIG4, NEFL, PER1, ZBTB7C, GNAL, LBX2, IRX5, RIMS3, TRIM22, STOX2, CLU, ABTB3, SMAD9, TSPAN11, SMIM29, ITGB3, TFPI2, CIMAP3, SFMBT2, PTPRD, FZD3, PTPRN, GRAMD4, SOD2, ZNF737, IGDCC4, TMEM53, ATP2B2, THEMIS2, ABCA8, MARCHF9, CYS1, CSGALNACT2, DHRS13, ITGA4, NR4A2, MAN2B1, PRSS35, LGR6, RAB31, BTBD19, RSPO3, B3GNT5, SPON2, TNFSF13B, COL14A1, ATP8B4, GPER1, ETV1, FAM217B, PPM1L, SP7, MIMS2, NES, SAT1, HTR1F, ZSCAN2, F2RL3, DHFR2, NETO1, TPBGL, CYGB, RAB9B, TNFRSF10A, RILP, ENOX1, IDO1, NFE2L3, CBX7, IL18R1, B4GALT6, CLIC6, GLI1, ASTN1, RENBP, KCNN4, LACC1, ZNF521, MSI2, BMPR1B, PLXDC1, GCSAM, SPSB1, DSG2, PDLIM4, PDPN, LAMA3, SNED1, SRSF12, RUBCNL, SCN1B, BATF3, SCN1A, IL17RD, ISM1, CALB2, SMCO2, FAT3, EGLN3, LHFPL2, TMEM35A, KIF13B, CST1, ARSG, IL4I1, TMCC3, NMB, PSEN2, SH3PXD2B, TGFA, RAG1, HTRA1, PHLDB3, PTGS2, BDKRB2, FCER1G, CFAP69, FAXDC2, ITGA2, NGFR, TRO, KCNJ2, RNF44, SMOC1, FLCN, CLK1, CCDC121, ZNF345, SMIM1, SYTL3, PSD4, KALRN, SLC12A6, SLC6A15, CITED4, PCDH19, ZNF697, RANBP3L, KRT17, EMID1, CREM, CTNNB1, ZDHHC23, PCDHGA3, GAS7, FUT8, APCDD1, KLHL14, RIMS2, TYMP, RAB27B, CTSB, RGMA, CHI3L1, GLDC, CHGB, RRM2B, VGLL4, MMP9, CEP162, CYP24A1, AGT, LRRN1, TENM4, IRF4, CERS4, AIM2, MMP14, RIN2, TMEM86A, FTCD, CTXN1, CLGN, CYP26A1, SPRED3, APBA1, PCDHB2, AGBL3, SLC19A3, ST3GAL6, CFAP54, SYN1, PARD6G, MINDY1, RGS2, ABCG1, DAPK2, FRRS1, FRAT2, ADGRA3, SEMA6D, ITGA10, CAMK2B, HECA, VPS37D, NRP2, CSF1, GYPC, MLPH, CBARP, PRG4, CFAP58, PSAP, STEAP2, SHANK1, HOXC13, VWA5A, ROBO3, SPMIP4, SLC45A3, SAT2, FRMD3, PPFIA2, BCAN, LAMP2, CNNM2, ISLR2, CNTNAP4, STN1, WNT4, BHLHE41, FGFR1, B4GALNT3, AMDHD2, PARD6B, SLC26A4, ENPP1, MOB3B, MAP2K6, CYB5R4, PAK3, PKIG, NTN1, MMP13, NIPAL4, SQSTM1, BMP8A, ERMP1, KLRD1, GPR155, HOXA2, CLEC2B, ASTN2, RNF157, BMP8B, FRMD5, SPP1, FBN2, NXPE2, IL24, STMN3, AQP3, SCARA3, MRO, CEBPB, HOXB5, DLX5, IKBKE, CYSTM1, DMBT1, VASH1, FOXQ1, LTBP1, SHC4, IRX3, KIAA1755, HEPH, RASGRF2, ADGRE2, TNFSF4, CMTM8, PDE9A, CREB5, TYRP1, RAB38, EFCAB7, MSI1, SVIL, EFNB3, FAM227A, GDPD1, B4GALT5, MCOLN3, FZD1, SLC7A8, MST1, TEAD2, SLC30A3, KCNG1, KDR, KCNJ15, SAV1, CRACDL, CPNE5, ZNF92, SPRY1, CHST1, GUCY1A1, ANKRD22, SYT3, GRIP2, SH3TC1, APOD, CDKN1C, PLA2G4A, PLEKHA7, HOXB2, EFCAB13, LONRF3, MEDAG, NR4A3, CDKN2A, PKIA, SNX9, PPARGC1A, EGR2, HHAT, SAMD5, RAB11FIP4, F5, STON2, BTBD3, ZFP36L1, ADAM22, HOXA3, WNT5A, RASD1, AKR1C3, AK9, MEX3A, MINDY4, AGPAT4, ACP3, CD86, PCDHGB6, NTRK1, CXCL8, FCMR, BRINP2, LRRC37B, CADPS, SHH, CCDC184, ING1, PLA2G6, GUCY1A2, UHRF2, COL6A2, CYTL1, TAMALIN, DLG3, NEBL, CSDC2, FZD8, SPRED1, PAX6, ATP6V1C2, RTN4RL2, ADAT3, CNTN1, RND2, LONRF2, RHPN1, SEZ6L2, OVGP1, RFX8, SCG2, GLDN, SPARCL1, SYT11, GOLGA7B, CACNA1E, PRKAR2B, AEBP1, LIMK1, CHST2, P2RY1, TRIL, IL10, SORBS1, CTTNBP2, NALF1, OSBP2, CD82, PLCXD3, SLC17A7, NPNT, PLEKHA4, SNX16, ANTXR1, RAB40A, KIFC2, ENTPD3, BMERB1, PDLIM3, TMX4, CDK17, RGS17, SERTM1, TACSTD2, MME, MKKS, NPC1, CH25H, PITPNM3, CHN1, TCN2, PAQR5, ANO1, SOCS1, AMY2B, ACSL4, COL10A1, ATP6V0D2, TNFRSF10B, BEX2, NDRG2, CXXC4, ITGB5, GNG11, PARM1, PAFAH1B3, CHRNA3, EDNRB, SERTAD4, SHC3, SERPINF1, SERPIND1, HOPX, DRAXIN, ASPA, RRAGD, TXLNB, VGF, TGFB3, ERO1B, BCL6, COL7A1, MILR1, PROS1, SELENON, CRTAM, RNF19B, BMP3, RASSF8, KCND1, SPTLC3, GJA3, CDCP1, AFF2, SLC44A3, ST8SIA1, TGFB2, RSAD2, SHC2, GPR88, ETV4, KDM7A, BEAN1, ZCCHC14, UPP1, NPTXR, S1PR1, PLA2R1, CD9, ACVR1, ABCB5, NTNG2, AZIN2, FYN, SOX6, MAST4, FAM107B, PCSK5, APOE, CASK, TMT1A, ST8SIA5, ARHGEF3, PIM2, PDP2, ABCA2, SLC6A6, IRAG2, PCDHB5, TNFSF10, EPSTI1, SIPA1L2, HAVCR2, SRGAP3, SHOX2, RAI2, ANO5, PBXIP1, DNALI1, FGF10, GPRASP1, EPHA4, PELI2, KCNIP3, BAALC, BDH2, SOX4, MAN1A1, GRIK4, FOXF1, ARRB1, LGALS9, CADM1, NR2F1, SLC29A1, F2RL1, CAPG, GRAMD1C, DKK2, GRIN2A, TRPM8, ABCB4, TMEM38B, TSKU, PLXNB1, MSX2, EDA2R, HS2ST1, STARD8, CREBRF, GALNT15, LXN, FAM171A2, MCTP2, TNFRSF21, COL18A1, MRPS6, NPC2, DCSTAMP, RAB3D, ELK3, ZNF711, DDR1, CASS4, CDKN2B, ITGA1, SMIM3, FAM117A, TRIM9, PDE4D, FAM216B, RGCC, GRIP1, LTBP3, PIANP, IRS1, NARF, SATB1, MAP3K12, WIF1, SALL4, IFITM1, FOXC1, CAMK2N2, PMEPA1, PFKFB3, ZNF792, TMEM26, TAF7L, NRCAM, SETBP1, LCNL1, ZMAT3, SUSD6, PLCB1, LRP4, C14orf132, KRABD2, DUSP6, ABCB1, DIO2, CCNG2, PLAU, RARRES1, FBXO32, RPS6KA1, DSC3, SNCAIP, SHF, SYPL2, PGF, GPR84, CEP295NL, CCN5, HS6ST2, ANKRD10, LPAR5, TMEM100, WNT7B, SDC1, GMDS, SOX9, SFRP4, IGSF10, PRKX, GPX1, PCDHB14, IBSP, CMBL, SYT13, RGS16, NR1D1, CYP26B1, PTEN, ABCA13, SBK1, KSR1, CARD6, ARHGAP44, STRA6, PPARGC1B, KYNU, AXIN2, MARCKSL1, TMEM169, KLLN, SSTR2, PRSS22, BBC3, TTYH2, CASP12, RETREG1, ID1, CCDC74A, ADORA1, SYT14, SULF1, MCTP1, ZSWIM5, SLC7A2, ITPKA, MT2A, IL33, CRYGN, IDS, HES7, TTC21A, RIMS4, LRRC4, IL36B, ACSS3, BTG2, PCCA, SPSB4, C1S, PCDHB15, RBP1, UBALD2, PCDHB16, ATP9A, LIF, TMEM37, CLIC5, SLC44A1, ABCA12, GCH1, CLMN, APP, MRNIP, ANXA9, CGNL1, ARL4C, FRK, RNF24, SLC20A1, DYRK1B, ARID5A, NTSR1, GGT5, DACH1, PCDHB4, PCDHB8, ERV3-1, ITPKB, GALNT9, PCDHB6, DHRS3, C2CD4A, AKR1C2, DPP4, VEGFA, NHS, RABL2A, BMF, SHISA9, SEMA4G, RNF125, SLC15A2

Column: 13287_2025_4348_MOESM2_ESM.xlsx-Downregulated-symbol
Genes (1208): NCAPG, ERCC6L, LRRC2, PKN3, MID2, NT5C2, MCM4, TOX, RFC3, SHCBP1, BCAR3, FSTL3, JAZF1, TNXB, FBXO5, FRY, KPNA2, HHIP, TPM2, IGFBP4, MBNL1, ADRB2, PADI1, LMNB1, ADAM15, TNFRSF11B, AUNIP, PPDPF, RTL9, RAB11FIP1, RPL39L, SKP2, NF2, KCNS2, SCLT1, TFAP2A, THY1, TUBB6, BRCA2, AURKA, STAC, KCNK6, SHANK2, TNS1, H2BC3, SMC4, IL11RA, MYBL1, PLOD1, VRK1, CHAC2, C12orf75, TNFSF15, SORBS3, CCSAP, NLRP10, CLTCL1, RIN3, CENPL, KRT34, BLM, MCU, FOXM1, CHTF18, KRT16, SPC24, ZNF492, COQ2, SUSD3, LTF, MACC1, ENC1, PPP1R14A, SSTR1, BOLA3, EIF2S2, MET, NFASC, MTCL1, COL1A1, OXTR, MAP3K14, ADAM12, SCUBE1, PFKP, KIF15, ABLIM3, KIT, MAP6, LMO7, LCLAT1, H2AC12, ANKFN1, CD200, CCDC18, GALNT2, CLSPN, MAGI1, TRIM14, WDR76, CACNB4, KRT18, NBPF3, ODC1, SLC17A9, PENK, CEMIP, FANCA, CSRP1, KIRREL3, CMKLR2, POC1A, NGF, CCDC15, ADAMTS1, RBM3, PYCR1, BCAT1, JAG1, NRGN, ERLIN1, ANKRD18B, AMZ1, PTPN20, H2BC15, TP53I11, STMN1, EPB41L4B, GIPC2, ECT2, GGH, RAB30, SMYD3, NEDD4, CORO2A, SPX, ADAMTS2, PKP3, ANLN, RRAS, ENTPD5, COXFA4L2, SLC38A4, ALCAM, GFOD1, PSPH, CEP78, KNSTRN, CENPN, STS, YIF1B, PRSS23, AK5, RALGPS2, LIMCH1, SGK3, SKA1, BIRC3, CD36, PSG1, ARHGAP18, CCDC80, PPP1R12A, TIAM2, CPED1, BST1, CDCA7, LDHA, ZNF695, PDCD1LG2, EZH2, GALNT3, ABCG2, GTF2H5, ZNF724, ME3, SULT1A1, PCK2, SLFNL1, OTOGL, KCNQ5, CNN2, DAB2, WNT16, FSTL1, E2F8, SLC1A4, SHMT1, SYNC, CCN2, ABCC3, DEPDC1, DPF1, B4GALT1, KIF4A, CKB, TEAD4, TRIOBP, POLR3G, CFAP299, MYO19, NPR3, MYL6, ERMN, AURKB, MAP4, RBMS3, UACA, MELK, P2RY2, CD248, NABP1, CHLSN, DLC1, ELF4, MASP1, MEGF6, XKR5, IQGAP3, CYP1B1, SYNE1, LRRC15, SLF1, ORC1, ANK3, PRIM1, ABHD14B, HSPA2, HACD1, FERMT1, VGLL3, GLI2, CLDN1, EPHB1, RPS6KA2, SLC2A1, LBH, TIPARP, ITGA11, PPP1R13L, LASP1, CCNF, ARHGEF39, DHFR, UGCG, CHAF1A, H3C11, CST6, HSPB7, MMS22L, EXOSC6, GREM1, CENPK, CNTNAP1, RFC4, TXNRD1, CDC25A, SCUBE3, GAPDH, MPP4, HLA-DPA1, CAP2, HSPB6, MASTL, GK5, GDF5, GJC1, DCLK2, TRIP13, MTSS2, EGF, LSAMP, MYORG, IRAG1, PYGM, ABCC9, KNTC1, SYNE2, CENPO, PTPRF, SELPLG, DACT1, H2BC12, MEST, SCML2, CD274, CNN1, CKAP2, PRUNE2, ADAMTS16, LAMC2, H4C13, RBM24, TSPAN4, ABLIM1, EHD2, KCNMB1, RAPH1, ATP10A, COTL1, CRABP2, MXD3, SRGN, SPC25, MYO7B, SPAG5, SH3RF1, VIM, UCK2, RNF41, CYP46A1, PTPRJ, ID4, DAAM2, EPG5, SYNPO, HOXC8, ERCC6, CDK1, CARD10, NEXN, UBE2S, NTRK3, NCAPD3, VASN, CKAP2L, ANKEF1, TM4SF1, LYPD6B, POLE2, COPZ2, H4C6, AQP1, GRAMD2B, TBC1D2, SERPINE1, NMT2, PRKD1, INAFM2, MCFD2, SLC7A5, ZRANB3, NOCT, ATP13A3, PLK1, PCOLCE2, LAMB2, BAIAP2L2, UHRF1, CIP2A, ENPP2, COL12A1, HEG1, IPO5, CACNA2D1, ADCY3, FANCD2, GABBR2, AHNAK, RECQL4, EHD1, LRRC8D, SPDL1, MAP3K7CL, ADCY9, KDELR3, TINAGL1, GPR135, DSTN, PIF1, HIF1A, ALDH1A3, CENPH, MCAM, DIAPH3, P2RY6, LMNB2, H4C4, PDE1C, PDK1, CPAP, TRAK1, DIPK1A, PKMYT1, FRRS1L, TMPO, ANPEP, KIF20B, CDC42EP3, UAP1, CGREF1, SEMA3F, CD96, NEK7, MGAM, SLC4A4, RBP4, POLA1, LOX, MARCHF4, STK39, INHBB, GMNN, SLC38A5, TRAM2, NEIL3, REEP4, RUMY2, MIS18A, H2BC17, ZNF367, STAT4, ASB5, H2BC9, TRH, LGALSL, MEAK7, VASP, MEOX2, STAT1, FRMPD4, SPAAR, SIDT2, LRP5, LHX9, KRT80, ACAN, ATP1B1, TK1, HAPLN1, DES, GALNT16, ZNF442, ADCY4, PORCN, HJURP, NREP, BDNF, PCLAF, MSRB3, DSN1, LMOD1, MAP2K3, THBS1, IL32, ACTB, GINS1, PODXL, TENT5B, FOSL1, SCN9A, COL4A1, NOSTRIN, PLK2, EBF2, HS6ST1, HYLS1, MYOCD, OSR1, ZYX, FTCDNL1, RGS4, ST6GALNAC5, CACNA1H, FAM162B, ZNF185, HMMR, IL7R, CFAP263, H4C2, TENM2, PEAR1, PBLD, CKS2, KIF24, STXBP6, CENPE, ALDH5A1, AFF3, GINS3, RGS10, PLCB4, CCNYL1, ANKRD30B, SYCE2, AOX1, B4GALT4, MTARC2, PDE5A, ANXA2, NUAK2, CDC20, NAV3, CRYAB, GLIPR2, PBK, KRT19, P3H2, STIL, C8orf58, CDC6, MZT2B, APOLD1, NQO1, BEX1, ASPM, CORO6, PADI2, ERBB3, CYP2U1, UBE2T, HECW2, H2BC13, RCAN2, DISP2, RAB3B, AZIN1, CTSZ, H4C3, MTFR2, CALM2, DCLRE1A, PLPPR4, PRKAG2, ACTG1, C4orf46, KIF2C, CDC45, MBP, PLCE1, H2AC4, KRT14, EFEMP2, H2AC13, TUBA1B, DMD, CENPM, IL1RAP, TCF7L1, TSPAN2, KIF23, HMGB2, LAYN, PLOD2, EPHA5, H2AC8, TPX2, CCNE2, F3, DUSP2, TEDC1, FGFR2, COL4A2, RRAS2, MPV17L2, RAB40B, PKD1L1, CCNB1, H2BC11, PSCA, RGS20, CDCA2, SYDE2, NLRX1, SKA3, PDLIM1, KCND3, NXNL2, RNF150, ACTG2, TALDO1, MOK, UBASH3B, SYNGR2, PRPS1, PTPRQ, ZNF90, HSD17B6, DRAP1, AXL, BARD1, CATSPER1, MGST1, TPM1, KNL1, MGARP, PVR, EXOSC9, PAWR, CFAP251, KCTD20, CHRM2, FHL1, IARS1, CDA, SPARC, AP1S3, H4C1, ACTA2, DDAH1, NEK10, FERMT2, INSYN1, PIEZO1, GPRC5A, HSPB1, ANKRD1, PTGS1, FILIP1L, TTLL7, RTN4, MARVELD2, ESCO2, HSPG2, H1-3, UCP2, GRIN2D, ZNF726, CTPS1, LYPD6, ADRA2C, KIF20A, KCNMA1, CDH2, MFAP5, SRM, CYB5R3, NCKAP5, PHGDH, RHOU, CLTB, MTHFD2, TRPC6, EHBP1, CYP11A1, SLIT3, SYT15, IGFBP2, HPS5, ASS1, AMOTL2, TNS4, CAV1, CLIC4, NEK2, STC2, FTSJ1, CDC25C, ARSJ, ENPP4, PLPP3, ARRDC4, HR, KIF18B, TTF2, ADAM9, KCTD9, CDKN3, GYS1, ITGA6, PCDH10, ZNF469, PLK4, FMN2, FGF7, RNF144B, TFRC, SPAG1, SGTB, ERI2, IL34, RAP1GDS1, ASF1B, SLC28A3, SGCA, C1orf198, CBR3, FBXO43, ARHGAP11A, DAW1, CAVIN1, NSD2, TNFRSF11A, EPRS1, MOXD1, CHAF1B, DEPDC1B, SHISA2, E2F2, EME1, H2AC11, CSE1L, H2AX, MAP7D3, IDH2, ELN, ATP8B1, STK38, FCRLA, C6orf132, CCNE1, OLFML1, PTGFR, KIAA1671, GFRA1, DHRS9, PEAK1, DTL, PABPC4, HAS3, STARD5, TUBA1C, SCRG1, PTTG1, ESPL1, BUB1, COL5A2, NCAPH, KCTD11, KIFC1, RIPK4, RMI1, THSD4, CSF2RB, SPTBN5, CDH3, B3GALT2, TMT1B, SLC2A4RG, MCM8, CCDC85B, CCBE1, H3C10, PDLIM2, FST, MACIR, PARD3B, ROS1, UBE2C, SIX2, CHRDL1, ADCY7, SMCO4, CCDC150, FGF2, JADE1, GBE1, EFEMP1, NCAPG2, RGS7, TMEM106A, MYPN, ALDH1B1, ANO3, VSIR, CDCA5, NCAPD2, NUF2, RECK, CHAC1, SOCS2, BRIP1, BUB1B, PRKAA2, IL26, ULK2, ARL4D, CITED2, RAB39B, PKP1, COL5A3, PYGL, SERAC1, GCNT1, PRR15, DNMT1, MID1, H2AC14, COL8A1, FBLN2, SGO2, PCGF5, DMC1, ADAMTS15, FJX1, HAS2, GALNT1, ALPK2, MYEOV, PTGIR, EHHADH, KY, TMEM131L, GLIS1, SNTA1, PLP2, PRSS12, APLN, LRR1, MYH9, FGL2, FLNA, H2AC16, H1-2, MYO1B, PRR16, NUDT1, TRIM59, POLR1G, RCAN1, NLGN1, KCNH1, UGDH, ABCB10, ADAMTSL1, IL6, SNX25, SLC1A5, H2AZ1, KLF2, PTX3, PRKCA, GTSE1, MMP1, DKK1, GNPNAT1, TAGLN, SUV39H1, PHF19, EPGN, H3C7, DOK1, CDKN2C, PSRC1, RRM1, SCN3A, KBTBD8, PRAG1, RAD51AP1, TEK, H1-5, PFN1, LFNG, NCEH1, SYTL2, GINS4, PABPC1, F2RL2, H2BC14, TRAIP, FGF14, ZGRF1, CDT1, MYH11, TNFAIP3, FLNB, QSOX1, TMEM47, AVEN, RAD51, PIGZ, RUNX1T1, DOP1B, DLGAP5, SLC8A1, SLC44A2, BLTP3A, NDC80, MYL9, HRCT1, EMX2, KCTD4, IL20RB, FH, PPA1, EDN1, CORIN, POLE, SDC4, SPIN4, RGS5, ADGRF5, COL4A4, KLHL23, CENPW, ANGPT1, CALD1, CEP55, INCENP, CIT, KRT7, ALDH3B1, KIF22, CTIF, FGD4, PIMREG, MYO1C, FANCB, ARHGAP23, SLC2A6, CELSR3, CCDC190, C21orf58, EIF4EBP1, POLR2L, SMURF2, YWHAH, KIF18A, MLC1, TTK, PGRMC2, LOXL4, RIMS1, TRABD2A, SHISAL1, SEPTIN11, SSR3, TOP2A, TMEM178B, ACVR2A, HASPIN, GEN1, RASSF7, BNC1, FLNC, TRNP1, AJUBA, MAD2L1, NAAA, TRMT9B, GINS2, ARID5B, TOM1L2, ARHGEF16, C11orf24, CCDC81, CDH4, FITM2, HMGN2, RCC1, KCNS1, FLG, H3C1, DNAJB4, H3C8, CCNA2, NRG1, ADGRG6, MAP1B, SLC16A9, CTNNAL1, GATA6, FGF5, PXDN, ANXA1, EXT1, ORC6, CDK15, H2BC5, BACH1, CCDC144A, MGLL, DOCK5, TROAP, SEMA3C, CEP72, LIMS2, RFLNA, GYPE, RBL1, ABI3BP, CRIM1, KCNK2, GADD45B, RPSA, NMNAT2, CEP128, PXDC1, EXO1, ACBD7, DEPTOR, ITGBL1, SGO1, SERPINH1, PCED1B, H2AC21, PRIM2, PRELP, LMCD1, LDLRAP1, SIPA1L1, PLAC9, SCFD2, SAMD4A, DGKI, ERCC2, CAV2, RACGAP1, ADK, JPT1, CDC42EP1, TTC7A, SYNM, KIF14, BRCA1, PDLIM5, ARHGAP29, LHFPL6, ITGA3, RRM2, ELOVL2, LOXL1, MCM2, EZR, ADGRG1, MN1, MCM3, TUFT1, CUEDC1, WWC2, PAG1, WDR1, EIF5A, CDCA4, EFHD1, CDH6, FARP2, BNIP3, RCAN3, COL5A1, HROB, XYLT1, PTPN14, TUBB4B, GCNT4, CCN1, CFL2, LOXL2, CENPI, EXTL1, DDIAS, LDLRAD2, PKP4, PRR11, SERPINE2, HERC4, SUSD5, CCIN, ATAD2, TANGO6, PIM1, SOX13, GAS6, APOL6, ADAMTSL5, CLEC3B, FHIP2A, PALLD, ATAD5, ANXA6, ALPL, OIP5, DBF4B, CALM3, FOXD1, AHNAK2, RAB32, SMS, SGPP1, FAM133A, MYBL2, ODAD2, SMIM43, MATN3, CENPU, H3C12, C9orf40, MYCT1, BIRC5, IMPDH1, PEA15, DSP, CMKLR1, RTTN, NALCN, BORA, LGMN, E2F1, CREB3L1, H2BC18, C1QTNF2, H3C13, NANS, H2BC21, NDNF, RAD54B, LY6K, TUBB2A, TICRR, RIBC2, ZFP36, GOPC, MICAL3, NXPH3, CDK6, MCM10, TUBB, CPNE7, ZWILCH, CKS1B, CENPQ, CYB561A3, POP1, LOXL3, TCF19, FAM167A, ALDH1L2, PPP1R3C, RGMB, PSG5, FEN1, GPR176, XRCC2, CORO1C, ABCA5, ZWINT, KRT8, ICA1L, PARPBP, COL1A2, HELLS, WDR62, SERPINB2, CD74, TXNIP, TACC3, SGMS2, AK4, NTF3, RBMS2, SACK1D, HYCC1, NDST1, MYOF, GALNT6, SIM2, PITX2, ANP32B, CPA4, COL11A1, SERPINB7, SAPCD2, VEGFC, ZNF844, FARSB, NPAS1, ATOH8, PSMC3IP, CCNB2, BOK, CENPA, RAD54L, MORC4, POLQ, FRMD6, CXCL12, JPH2, ANKRD13A, ETS1, CDCA3, MMP24OS, TSPAN18, LRRK1, AOPEP, MOCOS, AMIGO2, HLA-DMA, FAM111B, MKI67, FADS3, FANCI, SLC7A1, KIF11, DOCK2, B4GALT2, WNK4, DNA2, GMNC, SKA2, ATP2B4, GBP1, TNIP3, CENPF, TMSB10, S100A10, FOXE1, MKX, LDB3, FOXS1, NEDD9, DNAJC9, MCM5, GALNT10, FBN1, HLA-DRA, ALDH4A1, NEURL1B, GLS
